Paper: PMC11134625
Source: Rummagene, which extracts columns of genes from supplementary tables. Genes are given as human symbols even where the study used another organism, and not in the table's order.

Column: 13036_2024_419_MOESM2_ESM.docx-0-Gene
Genes (6): BGLAP PIK3R2 GAPDH COL1A1 PIK3R1 PIK3CA
